Gene lists read by software from the paper's tables and supplementary files (Rummagene). Names were converted to human gene symbols, whatever the organism studied; row order is not kept.

Genes (110): LIF CD274 NFKBIA PTGER4 ICAM1 IFNAR2 BTG1 PELI1 ZC3H12C WTAP NFKB2 CCL4 SSTR2 SLC25A37 NCR3LG1 ACOD1 IL6 MFSD2A MXD1 TNFAIP8 KDM6B TNFAIP2 CCL2 SDC4 AMPD3 B4GALT5 CSF2 IL1RN HIVEP3 IL6R NLRP3 ZC3H12A BIRC2 TNIP1 CCL20 CCL3 DCUN1D3 TIFA PTGS2 CXCL2 ELF3 EPOP KCNK5 TNFAIP6 EFNA1 COXFA4L3 SLC7A2 GCH1 RELB IFNGR2 BCL2L11 ARRDC3 INHBA SIX5 PMAIP1 CCRL2 NFKBIZ CD83 PFKFB3 PIM1 ETS1 NCOA7 ZNF267 RTL10 IRAK2 DENND4A TRAF1 MAP3K8 SLC2A6 CXCL3 RGS16 PIM3 NR4A3 TP53BP2 BTBD19 BCL3 HIVEP2 CXCL8 NOCT PLAU PNRC1 BIRC3 ITPKC IL1B HBEGF STX11 SOCS3 STRIP2 IER3 HS3ST3B1 CXCL1 B3GNT5 NINJ1 GPR132 RIPK2 STAT5A NKX3-1 REL SERPINB9 IL1A MAFF NFKBIE TNFAIP3 ELOVL7 TNF NFATC1 ZNF878 PLK3 CEBPD NFKB1
Column: NIHMS971003-supplement-6.docx-3-Supplementary_Table_4_Differentially_expressed_genes_between_stimulated_and_unstimulated_chorionic_trophoblasts
Caption: 129 million mapped reads per sample, average mapping rate of 86% over all samples (**Supplementary Table S1**)

Paper: PMC6086739
